Paper: PMC8106074
Gene lists read by software from the paper's tables and supplementary files (Rummagene). Names were converted to human gene symbols, whatever the organism studied; row order is not kept.

Column: atm-09-08-731.nxml--Gene_symbol
Caption: population that could also influence the HH phenotype. Some of these are summarized in **Table 2**  Some genes containing polymorphisms/mutations that may potentially modify the HFE-related hemochromatosis phenotypeARNTLBMP2CYBRD1FADS2GNPATNAT2PCSK7PNPLA3TFTMPRSS6
Genes (6): CP, HBB, ALAS2, TF, PKLR, FXN
